Source: Rummagene, which extracts columns of genes from supplementary tables. Genes are given as human symbols even where the study used another organism, and not in the table's order.

Genes (7): GUSB, LIN28A, LIN28B, NANOG, PAX6, POU5F1, SOX2
Column: 12964_2025_2250_MOESM2_ESM.docx-2-Gene

Genes (7): CD63, CD81, CD9, HSPA8, NANOG, PAX6, TSG101
Column: 12964_2025_2250_MOESM2_ESM.docx-3-Antibody

Paper: PMC12124061
